Paper: PMC3418550
Source: Rummagene, which extracts columns of genes from supplementary tables. Genes are given as human symbols even where the study used another organism, and not in the table's order.

Column: 1755-8794-5-32.nxml--Gene_ID
Caption: SNPs were significantly associated with SMX-induced hypersensitivity (basic allele test, p < 0.05) (Table **3**)  SNPs significantly associated with SMX-induced hypersensitivity (uncorrected p values)GCLCCATFMO3GSSPTGS1GPX3
Genes (14): GSS GCLC SOD2 CAT PTGS2 SOD3 GSR PTGS1 FMO1 FMO3 GPX1 GPX3 SOD1 GCLM

Column: 1755-8794-5-32.nxml--Gene
Genes (6): FMO3 PTGS1 GPX3 GSS CAT GCLC
